Gene lists read by software from the paper's tables and supplementary files (Rummagene). Names were converted to human gene symbols, whatever the organism studied; row order is not kept.

Genes (17): ACTN2, ATP2A2, CASQ2, GAPDH, GJA1, HCN4, KCNJ2, MYBPC3, MYH6, MYH7, MYL2, MYL7, RYR2, SCN5A, TNNT2, TPM1, TTN
Column: 10565_2022_9742_MOESM1_ESM.docx-5-Gene
Caption: the mean (SEM). TaqMan assays used in the qPCR protocol are presented in Table **S6**  Supplementary file1 (DOCX 7.55 MB)

Paper: PMC10042918
